Gene lists read by software from the paper's tables and supplementary files (Rummagene). Names were converted to human gene symbols, whatever the organism studied; row order is not kept.

Genes (33): GOSR1, DNAJC5, NFAT5, ASPNAT, ADCY6, FAM217B, FAF2, CDON, TP53RK, ZFP36L2, PGAM1, ZYG11B, SPAG9, PURB, WNT5A, LARP1, FLVCR1, CPSF7, TFRC, HIPK1, ZNF24, ATXN7L3, IRS2, CBX6, MAML1, IGF2BP1, ENC1, ROCK2, ZNF609, URB2, PRKCA, NUDT21, WEE1
Column: elife-54995-supp2.xlsx-Sheet1-Brothers_et_al_2020
Caption: the majority of these targets (29) being upregulated in both contexts (Figure 1C and **Supplementary file 2**)  List of MARF1 target RNAs identified by iCLIP that overlap with upregulated gene expression in Marf1GT/GT and Marf1D272A/D272A germinal vesicles (Yao et al., 2018)

Paper: PMC7279887
